Paper: PMC6986234
Source: Rummagene, which extracts columns of genes from supplementary tables. Genes are given as human symbols even where the study used another organism, and not in the table's order.

Column: medscimonit-26-e918528.nxml--Gene
Caption: tool (Sigma-Aldrich, St. Louis MO, USA) (www.oligoarchitect.com/LoginServlet) and synthesized by Huada Company (Shanghai, China) (**Table 1**)  Quantitative real-time polymerase chain reaction (qRT-PCR)primers for different histone deacetylase (HDAC) mRNAForwardHDAC1HDAC2HDAC3HDAC4HDAC5HDAC6HDAC7HDAC8HDAC9HDAC10GAPDHNrf2
Genes (11): GAPDH HDAC1 HDAC10 HDAC2 HDAC3 HDAC4 HDAC5 HDAC6 HDAC7 HDAC8 HDAC9
